Source: Rummagene, which extracts columns of genes from supplementary tables. Genes are given as human symbols even where the study used another organism, and not in the table's order.

Genes (298): NOPCHAP1, PIP5KL1, CCDC86, ADCY9, TNK1, GBF1, OSBPL8, BEX1, NKX1-2, TIAM1, RAB12, RALBP1, BCL2L10, NETO2, HDAC5, MAP1S, CMAS, RBM23, ZP1, PITPNM2, GPR173, PARG, SGSM2, NIPSNAP1, GJD2, CBLN1, NOMO1, TMED3, GALR2, TMEM191B, RSL1D1, SERPIND1, SPRY3, LRRC20, MYO5B, BMERB1, RPRML, BRAP, MAN1B1, STEEP1, CALM3, SSTR3, SLC25A15, TEDC2, CABLES2, PEX26, CA12, CDC6, RASGRF1, ANKRD29, PTPRT, TANGO2, PRKACA, SPHK2, WARS1, ZNF592, SORL1, TTC9, KBTBD4, LIN52, CDHR1, EPN3, DDX3Y, CCDC88C, ALPK3, TTC39C, ZNF562, TRAF3, RAD51, ATCAY, NBR1, FGF14, TEDC1, YPEL1, GATD1, SCO1, PKP2, AR, TOX4, LGMN, MAP3K10, SLC9A7, DUSP14, LRRC56, TUBA8, ASIC1, PNMA8B, FBXO31, CNIH2, RBFA, ZNF174, GPR12, COG1, CCDC183, GLCE, AP2A1, CLIP3, DBF4B, GDE1, LRTM2, TSPAN7, UNC119, RNF128, SMARCD1, PSMC4, USP12, PCSK2, C15orf61, RINL, XPOT, DYM, NRGN, BAHD1, DPYSL4, ARHGAP32, FBXO27, PI4KA, ENDOV, ABHD12B, RNF113A, CACNG4, RNPS1, VAT1, ELAC2, MC1R, SEH1L, CLP1, HAUS2, HES7, FBXL19, ARNT2, JOSD1, ZNF575, TMEM268, IGHMBP2, KCNT1, FBXW8, OTUD5, POLR1G, SGSM1, RNF6, ITGA3, SCRT2, ZNF263, KCNG2, SCN3B, GRIA4, ECD, PPM1F, ST8SIA2, TM2D3, ZNF286A, RNF152, SERP2, ZG16B, CFAP61, AMN, CILP2, NTRK3, KLHL10, C17orf75, EIF3C, PPRC1, PNMA8C, RASD2, GALR1, TTLL12, LOC122526780, TOMM40, CARMIL2, SEC14L4, CHRM4, ARL4D, RAD51AP1, ABCC1, SYNGR3, DYRK1B, GNAL, FBXL20, ZFTA, GABARAPL1, SNX32, H4C16, GAL, ZNF839, KIRREL3, MAPK1, EFNB3, SNPH, AKR1C2, RTN4RL1, STRN3, GALNT9, JSRP1, DGKE, ZNF470, AVPI1, TMOD2, ZNRF1, BMAL2, KCNH3, PIP5K1B, TAC3, SRC, SLC12A5, PIP4K2B, BLCAP, TAF4B, TMEM145, DISP2, TCEAL1, SUGP2, KLLN, KCNIP2, CHTF8, NUMBL, PHKB, ZNF559-ZNF177, IGSF22, ADAT1, MICU1, RC3H2, GPRIN2, PDHA1, FIBCD1, MAFG, SEMA6B, ESRP2, ADAM11, DLEU7, GTSE1, FBXL16, MED26, ARCN1, C14orf132, RADX, BTBD1, PTPRO, MAP1A, KCTD14, ACTN1, CRTC1, CACUL1, FAM216A, SNAPC3, RANGAP1, CATSPERZ, RPS6KA5, DUOX2, BLTP3B, CFAP410, MAP7D2, ZNF66, PPP1CA, UBXN6, ARHGEF7, TMEM121B, KCTD2, ZNF610, MRM3, TSPAN19, DCAF11, PMM2, ZNF653, PDHX, PNMA1, MBOAT7, RAI2, SYNGR1, CRB3, CALR, DNAJC9, CDKN2D, ACBD4, CPT1C, C1QTNF4, PWWP2B, DDN, TMEM74B, RAB26, DOK4, GGA3, VPS35, KRT81, WASHC2A, NLGN4X, MBD2, SRPRA, TCF20, NARS2, CALY, GDPD5, TSPOAP1, ASB2, ACTR5, SHANK3, ZNF597, ANKS1B
Column: elife-70779-fig8-data2.xlsx-Raw_enrichment_results-Unnamed_472
Caption: of the adjusted p-value of each term. See also Figure 8—source data 1 and **Figure 8—source data 2**  Enrichment results of the genes in the consensus module (colored ‘turquoise’)

Genes (300): HAPSTR1, CEMIP, TTI1, FAIM2, LEO1, KLHL42, LMNTD2, CASK, MPPED1, MESP1, MRPS16, TBC1D24, BOLA2, MAP3K9, DUSP3, DDX24, H2AJ, ASAH2B, ARMC6, LGMN, LBHD2, TSPOAP1, DESI1, TSPYL2, ALDOC, NAB2, CALML3, TTC39C, DGCR6, CCNP, GLCE, TBC1D22A, ACLY, USP35, PIN1, STX1B, ESRRA, AMBRA1, ALOX12B, MANSC1, C12orf75, FKBP1A, COX10, MGAT3, CDIN1, WASHC2A, MEGF8, PSMD3, NIPA2, PSD, SYNDIG1L, USB1, WDR25, RBM23, ADAM11, IPO4, CDK16, KCNC3, GNB5, ECSIT, SLC25A25, PTPRS, PEX26, POLE, PDXDC1, B4GALNT1, C2CD5, SH3GL2, ABCA3, PPTC7, RTN4R, TRIM9, ELFN2, ZP1, GSPT1, GNAZ, ZNF534, NMRK2, CCDC88C, CCDC32, AMN, SRP54, GALNT16, ARNT2, TESMIN, MYADML2, MTCL1, TENM4, KCNN1, ZNF382, ABCC1, ACBD4, ATF5, HUNK, IFT38, CDH22, MNT, XRCC1, CARM1, CHGA, TUBB4A, ANGPTL6, PEG3, KCTD1, USP12, HERC1, HROB, B4GAT1, TUBB3, FOSB, C11orf68, SPOCK2, TCEAL1, MSANTD4, CACNA1G, IER2, SH3KBP1, VAPA, NKRF, NPTXR, PABIR1, ASPHD2, RASL11A, PRDM10, RAB37, GNS, ALPK3, ZFYVE27, TTC19, TIMM22, SEMA6B, DNAJC9, ITFG1, ADAT1, CALM3, CABP7, RABGAP1, RSPO4, ARHGAP32, ASGR1, REXO5, TMED3, ST8SIA3, GRIN1, ABRAXAS2, LENG9, HOMER3, FAM174B, SUMO3, SLC35G6, PPP1R16B, CACNA1H, ARHGDIG, FOXRED1, ARMH3, HECTD4, DDX6, SPINDOC, SLC66A2, EGLN2, LETMD1, CABYR, AKAP8, UTP4, ORC6, CHMP1B, KCNA1, RTL5, ACTR6, MBD1, NDN, TRAF3, LIPG, PLPP7, KCND1, PSMD11, SPRN, SLC35E4, CORO7, RHEBL1, KNSTRN, PANK1, PTPN5, PRPF19, PARD6A, NTRK3, NEUROD2, TMPRSS9, MPP2, NPTX1, CAMSAP1, CCSER2, FLYWCH1, ASMTL, TUBA8, NBR1, SOCS7, FJX1, TUBGCP4, FBXO27, CASKIN1, KRT8, RAB9B, PPM1F, RNF157, ZNF780B, ZNF430, PRPS1, NOLC1, SMARCD1, HAP1, NNAT, RRP7A, SYT15, PLEKHA5, MTMR4, BCR, VRK1, ARMC7, BFSP1, ERICH6B, VAMP2, EIF1AX, JPH3, TEX29, STS, SLC30A4, KBTBD6, KPNB1, MAP3K10, CEND1, FAM161B, DBP, RNMT, SCML2, INPP5A, SRSF6, MAP2K5, SIAE, PNMA8A, TBC1D10C, KCNG2, RTN4RL2, KIF21A, RABL6, TM6SF1, PDK2, LRFN1, TIGD7, CACNA1C, INSM1, VAT1L, UTY, PKNOX2, SNPH, RHOXF1, PKD1, MCU, TEX30, CA11, CLPTM1, EVPL, EIF3A, SSTR2, CBLN1, GID8, TPCN2, WNT11, PLA2G15, RBFOX2, KITLG, ZDHHC5, SGSM2, FBXO21, LASP1, PBX4, ADPRM, KIF23, TMEM38A, STK32C, PRMT5, ASTN2, SEPTIN5, HEXIM1, DACT3, SBNO1, THUMPD1, TOX3, TEF, TNFRSF11A, SYT1, PPIP5K1, RNASEH2B, ADNP2, CHP1, TMEM191C, SNAP29, UBASH3B, CDK8, ZFY
Column: elife-70779-fig8-data2.xlsx-Raw_enrichment_results-Unnamed_473
Caption: of the adjusted p-value of each term. See also Figure 8—source data 1 and **Figure 8—source data 2**  Enrichment results of the genes in the consensus module (colored ‘turquoise’)

Genes (301): MAZ, TMEM74B, NOTUM, APLP2, BORCS5, ABR, PTPRS, TMEM132A, CDH7, TOP1, DNAJA3, NEDD4L, PITPNM1, TRPC5, KLHL34, DLG4, UBE2O, QPCTL, PTPN20, CSTF2T, CA11, MARK2, ACBD4, THOP1, TBKBP1, L3MBTL1, NLRC3, LONP1, ZNF521, ABCD2, EFNB2, CLEC4G, SOX1, CA10, RRN3, ARVCF, KCNB1, MAP3K10, TPSB2, CDK16, RERG, CNFN, DET1, PITPNB, ANKRD16, BEGAIN, CYP46A1, ATG13, C14orf132, FLT3, SIN3B, ANO1, RPGRIP1L, YIPF2, AMN, ZBTB7A, EPS15L1, ABTB3, CCDC91, C2CD4C, KIF23, ZNF749, UTP14A, STRN4, SLC39A9, GP6, CHGA, IRGQ, SFRP5, LTK, GRIPAP1, MYO5A, ZNF567, RBFA, PIP4K2B, SNURF, BCR, ZNF441, DDX55, CHRNA4, NAPG, SENP3, RAP1GAP2, CUX2, TIRAP, SYTL2, TLNRD1, PRPF19, GNPTAB, CDT1, GNG2, MEI1, VPREB3, MPP3, CACNB1, ACLY, RASL11A, FADS6, SLC25A42, TRIP11, NTRK3, LDAF1, SREBF2, CASKIN1, RNF208, APBA1, KBTBD3, OR2C1, SKA1, SIRPB1, KAT14, SLC7A8, PRKACA, SLC66A2, MRPS16, ATP1A3, USP11, PPP3CB, CALM3, ZNF93, NOMO3, ZNF473, PPM1F, BAHD1, PARPBP, ALG12, RASSF7, GNG7, RNF43, DRG1, MICU1, SLC22A17, YPEL4, HDIP1, SHFL, CDYL2, ASPDH, FUT1, MAPK6, GRIN2A, NAPB, MOAP1, AJM1, SPRED1, ZNF28, SHISA9, IGHMBP2, FBXL15, GEMIN7, GRK5, MLST8, PGAP6, NARS2, INTS6, POMT1, SIRPA, THAP11, RANGRF, FAM222B, RPH3A, KREMEN2, TMUB2, LTBP2, RPTOR, CDH2, TP53AIP1, RTL9, DGCR2, TUBA8, PPM1E, MSL1, SLC7A6, MINAR1, MNT, WASF3, CCDC157, MMP15, CABIN1, MTFMT, URB1, EIF1AD, RRAGA, ANKLE2, NTN4, TMEM250, MYO5B, ZNF714, TUBGCP5, MESP2, NOS1, PRDM10, GVQW3, CBX6, RACGAP1, JHY, ALOXE3, IQSEC2, SIAH3, DACT3, STRBP, RNF113A, COG1, NXPH4, COQ6, PNPLA5, ADGRA1, LRFN1, PHKB, MIEF1, SLC32A1, SHROOM2, SCARF2, SAMD14, ZDHHC13, ZNF519, STT3A, PDXP, SH3KBP1, SLC29A2, CYP2E1, ARL4D, RAD51, MAP2K4, ASMT, VSTM2L, PRMT5, SPTBN4, MAST3, AFG3L2, CTXN2, MMP21, TIMM50, ICAM5, ZNF385C, CRTAM, KIF20B, FKBP4, P2RX6, TUBA1B, TTC9B, ZSCAN2, CCNF, NIP7, ZCCHC18, ZFP91, ELOVL3, HPS6, SNCG, PACSIN2, FOXRED2, SLC37A4, ASAH2B, KRAS, CMAS, SLC25A22, INSM2, ATP6V0C, TBC1D30, SENP8, ZNF668, CKMT1B, RGS6, LSM12, AGAP2, DEF8, CEMIP, VAT1L, TRIM32, KRT18, TRMT61A, FMNL1, NRGN, SKOR1, ZNF286A, CSRNP2, ADARB1, KBTBD7, CD27, GALR2, LRRC4C, LIN7A, LRRC28, CACNA1F, RPS6KA4, CNKSR2, HEXIM1, LBHD2, ECD, MIS18A, JPT1, VAPA, LETMD1, PTGES2, GNAO1, PABPC1L2A, GMPR2, TTLL1, PWWP2B, PGAP3, FLCN, CDK5R1
Column: elife-70779-fig8-data2.xlsx-Raw_enrichment_results-Unnamed_474
Caption: of the adjusted p-value of each term. See also Figure 8—source data 1 and **Figure 8—source data 2**  Enrichment results of the genes in the consensus module (colored ‘turquoise’)

Genes (298): FADS6, RETREG3, PPRC1, KLHL13, HIPK4, KSR2, SUCLA2, RAPGEFL1, RNF215, TMEM191B, SHC2, ZNF592, CCDC86, TSLIG3B, BBC3, MRTFB, STK35, PPP1R3F, STMN3, BCL2L10, C10orf95, ZFP90, PPP1R37, DEAF1, APLP2, TRPC5, JHY, GRIK5, DTX1, LSM12, TULP2, UPB1, ZNF772, CCDC32, DLK1, BRINP1, NAPG, AMFR, SLC35D4, DYRK1B, MTUS2, KREMEN1, HYOU1, TMEM132A, VPS26B, CABIN1, ADAM12, SPRYD3, ZNF174, LRRK2, HYLS1, RAP1GAP2, TANGO2, SLC25A14, AKAP8, PPP3CB, MBTPS2, GABRB3, C2CD5, PPP1R3E, PSMD3, KCNC3, EFNB3, CBFA2T3, ADNP2, COASY, RAPGEF1, CACNA1G, PRPH, TIMM50, SIRPA, KLHL34, TINCR, ASIC2, BRAP, ATXN7L3, SEC16A, CDYL2, DUT, PKNOX2, KITLG, ATF7IP2, KCNQ2, TENM4, RNF121, NAP1L2, HEXIM1, HTR7, PRR14L, ARNT2, API5, TBC1D8B, TTLL12, SYNJ1, ELAC2, CBX7, RNF157, GOLGA7B, POU6F1, MRPL10, DUSP3, MOV10L1, MYZAP, PPM1E, NLGN4X, ANGPTL6, GALR3, DRICH1, PGP, PRSS8, ZNF554, UBR7, SHISAL1, CCDC120, BAIAP2, DACT3, PDCD7, ITFG1, STRC, LHB, MEX3B, PKMYT1, DIRAS1, TTLL1, CYGB, CENPN, TTC9B, KCTD1, NELL1, ZNF41, ZDHHC5, LTBP4, SLC7A4, FBXW5, LASP1, SLC7A1, SLX4, SLC22A17, ZNF682, KCTD2, CHORDC1, RCOR2, PLEKHD1, DNAJC9, KNDC1, EDC4, NPAS4, SMIM45, CST6, NRXN2, TTC19, EML1, CLP1, PTGIS, KLLN, PARPBP, TM7SF3, DNM1, PGAP3, FLOT2, MBD2, SYNDIG1, PRDM10, B4GALT6, ZNF468, TFE3, DENND1A, FMNL1, RAB3A, MESP1, SYCE1, CLMP, COX11, ASIC1, GRB2, PRDM4, NEURL4, ABCC1, IGLON5, ATP7B, ELK3, ANKRD24, P2RX5, UBE2I, AP1G2, FITM2, CACNA1I, LRRC49, CHMP1B, DMWD, PVALB, MAGEL2, ITFG2, CYSRT1, AP2A2, FBH1, MYH10, GBF1, LYSMD4, SYT15B, CEP76, TGM1, GSKIP, RAI1, TIMM29, TEDC2, TAF4B, KLHL22, LGMN, PTPRO, STRN4, PARP6, RPAP1, ACY3, ACVR1B, DOK6, ESRRB, MAP7D2, PDPK1, POLR3F, F7, TMED6, AASDHPPT, DCAF4, IGF1, RANGRF, HCCS, DUS1L, SLC25A41, BAG5, SYN1, MAP3K14, EIF5, ZNF829, SLC24A2, DDX3Y, OCEL1, CAPN5, TTI1, RAB11FIP3, CDIP1, GINS3, SREBF2, CRK, SYNDIG1L, BORCS8, PCBP3, MAGED2, CAMK2G, INPP5A, MLST8, R3HDM2, MAMDC2, GCHFR, ST8SIA1, DKK1, CKMT1A, TOX2, MARCHF9, TOMM40, ZNF493, GRIP1, RDH13, HDAC5, GRP, PRRT2, FDX2, TPCN2, GDPGP1, CRYM, CKAP5, CREBL2, VWA8, FAR2, PRR36, ZNF280B, PHLDB3, INPP5F, VAMP1, XIAP, ZNF878, PPP1R16B, FTO, RADX, SGSM1, CLTCL1, MPHOSPH8, PDZD9, MCU, CDKN3, MOAP1, GPR12, RALGAPA1, NALF1, SLC35E1, TRIM37, LONP2, CD6
Column: elife-70779-fig8-data2.xlsx-Raw_enrichment_results-Unnamed_475
Caption: of the adjusted p-value of each term. See also Figure 8—source data 1 and **Figure 8—source data 2**  Enrichment results of the genes in the consensus module (colored ‘turquoise’)

Genes (304): PPP1R12C, GABRA5, LTBP2, KCTD1, ZIK1, ICAM5, ANO1, DGKH, HROB, METTL1, PNPO, FKRP, PDE2A, NRIP2, PARN, MAN1B1, SLC68A1, RABGGTA, GART, RIOX1, DNAJC28, KCNAB3, ZWINT, APLP2, EPS8L2, MED21, YEATS4, MAP2K4, GOLGA2, CENPN, NAPB, SACK1D, NOMO3, LHX2, KCTD17, TBC1D24, JPH4, ZDHHC22, MLLT3, DOC2B, ZNF106, FIGNL2, DDA1, RCCD1, CA10, TP53AIP1, ELK1, GDAP1L1, CELF2, ENTPD6, ATP2A3, CEMIP, DNAJC5, PELI3, DDX25, ZNF208, EVL, HEXIM2, RASGRP1, PCNT, OSBP2, MPPED1, PRPS2, C2CD4C, TRAP1, MSL1, CNKSR2, SLC16A8, BRMS1L, RTF1, THYN1, PRC1, VWCE, SCARF2, RTL6, COPS2, PGP, SLC22A17, SEPTIN5, ADGRA1, LASP1NB, DIPK1B, ESRP2, WDR44, SNURF, ZNF77, CKMT1A, MYH10, ZNF574, WIPF2, PPP1R13B, SLC43A2, C2CD5, KCTD2, AP1G2, CENPV, SETX, NOLC1, TRO, TTPAL, SPATS2, COX10, HTR2C, VSTM5, DGCR2, CILP, HAS1, NCAN, PAK1, SCARB1, FBXW2, YPEL2, MADCAM1, RAB40C, ARIH1, CCDC177, GNB5, TUBG1, IFFO1, NTRK3, GARIN5A, RMC1, WDR76, RSPH14, RNF152, NUDT4, KIF11, TMEM191C, NUDT10, PRPSAP1, NKPD1, ADCY9, PRPF19, TMTC1, HLF, ALG11, JMJD6, MEIS3, MUC6, MRPS16, MYPOP, UBR7, SLC25A23, LIG4, SAFB, VPS11, CAMK2G, CDK17, EFL1, DEPDC5, SMARCD1, TRIM37, LDAF1, UNC45A, MAPRE2, SYNGR1, EVPL, GEMIN7, SYP, CDKN1B, ZNF575, FTSJ1, PANX2, ANKRD42, CHMP1B, TACC2, NUMBL, GAL, TAMALIN, PSPC1, MAGIX, PLEKHA5, GNAO1, SEPTIN3, CMIP, GUCY1A2, RPUSD2, ARMC7, MAP3K10, ZNF875, SELENOV, MAPK8, BICDL2, RASL11A, ZNF778, KIF23, SHD, RIC8A, RUSF1, VPREB3, B4GALT5, ZNF554, SLC8A3, RASL10A, SF3B2, SHC2, ST8SIA3, WDHD1, CDKN2D, TMSB4Y, SIN3B, SLC32A1, TBC1D8B, HSPA8, ALDH1A2, PTCHD1, AP3M1, TUBGCP2, DHDH, ARHGAP36, PDZD9, INSYN2A, OTUB1, HSD17B12, SLC7A4, FASN, TM2D3, RETREG3, TGFBR3L, ECD, BAG5, CDH3, TUBB4B, CEP76, ADORA2A, G6PC3, WSCD2, ELL, NMT1, NT5DC3, GRK3, CMTM4, VRK1, RASGRP2, PRPS1, DDX24, ZNF845, KRAS, PVALEF, ADPRHL1, CHIC1, MBTPS2, ANO5, MGRN1, TNK1, GRAMD1B, INHBC, RNPS1, CSTPP1, SPTBN4, MAP3K14, CDH2, ZG16B, IGFBP6, CAMKK1, VPS26B, KNDC1, CRTAC1, DHRS13, CX3CL1, CPEB1, MESP2, IGF1, RTTN, CRHR1, PHKB, THAP10, EEF2K, SMARCA1, RFC5, CHGA, BTBD18, BAIAP3, TMEM132E, RTL1, WIZ, ZC3H7B, TERF2, PANK1, CBLN1, FNDC3A, MCAT, CNTN1, STS, TMC2, DTX1, KLF9, SMARCA4, CDIPT, LIN7B, STT3A, STRN4, MPP3, ZNF597, ZDHHC5, ZNF626, SEH1L, RMI2, PSD, DHPS, UBL3, GID4, DDX54, EEF1A2
Column: elife-70779-fig8-data2.xlsx-Raw_enrichment_results-Unnamed_476
Caption: of the adjusted p-value of each term. See also Figure 8—source data 1 and **Figure 8—source data 2**  Enrichment results of the genes in the consensus module (colored ‘turquoise’)

Genes (302): CD82, RCCD1, SLC8A2, MTUS2, ACAD8, MESP1, FANCA, PRPS1, PPP1R3F, ZNF154, MAP3K14, LHB, CCDC144A, FOCAD, TUBGCP2, NSMF, SCAI, LONP2, CSNK1D, EID2B, ATP2A3, NOP56, GRIN1, RITA1, AP1B1, CBLN2, MFSD11, XRCC1, BAIAP2L2, SNN, AHNAK2, CLMP, FSD1, CORO1C, ZNF286A, NUDT11, DPAGT1, AKAP11, RHNO1, HCN4, SSTR3, YPEL1, ALOXE3, MAGEH1, CORO7, TSC22D3, ZNF630, TEF, ZNF774, ACVR1B, GAREM1, ZNF675, PPP6R1, PACS1, KLHL22, TRAPPC2, EEF2K, ARHGDIG, TMEM132A, YIPF2, TUBG1, DNAJC9, POLRMT, KCNH3, NUP50, CDR2, NR4A1, RNMT, BCL11B, PNPLA5, ACTR5, TOP1, CTXN1, ARHGAP44, RRAD, STMN3, AACS, WARS1, EXOSC6, TTC39C, GLYR1, CA4, UBE2D1, LTBP4, SLC35F4, WDR24, ASPHD2, CAPRIN2, FKRP, ABHD8, NEDD4L, DENND6B, NLGN2, ADAMTS8, SV2B, ERCC6, B4GALT6, TMEM191C, ATP6V0C, KATNAL1, ACOT9, ATP23, NOG, PRMT8, BLOC1S3, GATD1, WDR76, CDC6, DDX54, DHRS2, NANP, ZFP91, ABCA3, KRABD5, MYG1, RAD51D, RPA1, HCN2, ZNF512B, SMIM10L2B, TESMIN, MRPL42, SEZ6L, ACOT4, FLYWCH1, CKAP2, TSC1, SEZ6L2, SHROOM2, NOMO1, NR2E3, EGLN2, SHANK2, HAPLN4, FANCF, AFG3L2, PPP3CB, KRAS, AQP11, ZNF610, INHBE, PANX1, AMFR, HACD3, CABIN1, LTK, TTC9B, CPEB1, APMAP, MYADM, TM7SF3, NOVA2, UPB1, FMNL1, TTLL12, DPF1, SORD, HLF, GDPGP1, KLHL13, FLRT1, NUDT10, CSRNP2, MAP4K2, TLE6, CMAS, ELOVL3, SCN3B, WIPF2, HYLS1, NIP7, CDON, GDPD1, ZCCHC12, GART, DPP3, SHC2, POLR2C, MAST1, ZNF66, ZNF556, HDAC5, GPR176, SSTR1, GABRB3, UPF2, REX1BD, ADCY9, VPREB3, UTP14A, UBE2O, SKA3, CDADC1, WSB2, RRP7A, PRR15L, KIF20B, PRDM10, HSP90AA1, YWHAH, PLXDC1, RNPS1, C19orf73, MOAP1, AP3M1, PPP1R13B, CNNM1, PLEKHA1, DCUN1D2, ARHGAP35, ZGLP1, SIRT3, SLC5A3, RLIM, DLG2, KNDC1, BMAL2, GNB1L, SEZ6, LIPC, LRRC10B, LRRC37A, ARVCF, FBXL15, CRHR1, KRTAP5-7, SPATA2, PPP1R37, EXOC6, GALR2, TMUB2, TOLLIP, PACSIN2, INO80C, IFT38, TDRD9, LRRC57, RAB14, PUS7L, ALKBH8, PKIG, FAM234B, TSPAN7, SPC24, EPS15L1, ADAM21, JPH4, PPP4R4, FSCN2, MYRFL, ARPP19, SHANK1, CALY, SLC7A6, PRC1, TNFRSF11A, GAS7, ZNF503, AP3B2, MADD, TRUB2, THYN1, APAF1, TMEM63C, UNKL, DEDD2, EBP, CRYM, SLC8A3, MED6, TTPAL, HSD11B1L, LCN15, JPT1, RAD51, PI4KA, HSP90B1, UNC79, CRB3, ZNF213, TLNRD1, PTCHD1, GABRG3, INPP5J, IL17RA, LSM12, ZFAND5, GTPBP3, ACTR1A, MGAT3, ARHGEF17, TUBG2, LIAT1, IRS2, SLC38A8, PIANP, GALK2, UBE2G1, PTPRE, AREL1, NOP9, DRG2
Column: elife-70779-fig8-data2.xlsx-Raw_enrichment_results-Unnamed_477
Caption: of the adjusted p-value of each term. See also Figure 8—source data 1 and **Figure 8—source data 2**  Enrichment results of the genes in the consensus module (colored ‘turquoise’)

Genes (302): SLC27A4, OGDHL, TUNAR, GIT1, HAP1, GLT8D2, GGA3, MPND, MYO15A, SV2B, SYTL2, CPNE6, TLE5, CHAF1B, JAG2, PPP5C, SUGT1, CACNB1, SCO1, B9D2, GRP, GPR83, PGAP6, SPIRE2, C10orf95, GRIN2B, SEC61A2, GSK3A, PI4KA, KLHL9, SPPL2C, PRKCG, KCNK15, TAOK3, TSPAN18, TMEM179, EXOC3L2, UNC13A, FAM168A, KCTD14, ZDHHC24, FAM171A2, KCNMA1, TAF4B, C9orf40, IGHMBP2, PDK3, SLC2A11, RTL10, UBR7, KLHL26, MYZAP, WDR25, ANKS1B, PNMA1, CEND1, MSL3, AARS1, EBF3, RTN4RL1, POLR3E, N4BP1, CYP46A1, DGKE, ZNF681, NKPD1, RASL10B, EEF2K, GCHFR, CALY, ARHGEF7, FGF22, RITA1, BCAS4, ASPG, DOK6, SENP8, KLHL42, PIP4K2C, KPTN, HS3ST3B1, CYP26A1, CCNF, ATXN7L3, OPCML, ZNF174, PRC1, FTSJ1, KPNA3, MPPED1, UBE2G1, RAB40B, SIAE, ENTPD6, PDPK1, DUOX2, HSPA5, TMEM117, DHRS2, GABRA5, CLCN7, BRSK1, ELAVL1, MAP2K1, NEFH, TFAM, UBE2L3, C2CD2L, CPAP, APPBP2, DRG1, PPP1R16B, XKR7, ACAD8, LARGE1, ZNF430, MRPS16, MAP3K14, GLRA2, CNTNAP1, DYRK1B, GGN, ENTREP2, MADCAM1, TBC1D25, DOK4, SMIM10L2A, TRHDE, ASB2, UBE2L5, SRSF6, BTBD1, UNC45A, NGB, PGRMC1, CARMIL3, ELMOD1, ABCA3, PPFIA3, HES7, WDR44, HIPK4, MEI1, CCDC86, KREMEN2, NFE2L1, KRT222, PNPLA3, NYNRIN, KATNAL1, HPS4, SLX4, GRAMD1B, MLLT1, NTN4, MAP1S, ZC3H7A, G6PC3, DNAJA3, ZNF285, KRT86, NOL4, GLB1L3, DENND5B, MYBBP1A, CCDC183, METTL22, KRABD4, NETO1, NUDT10, SLC16A7, RMC1, FDX2, STARD5, FLCN, GDPGP1, NPIPA7, KRT23, GBF1, PLBD2, ZNF839, VPS53, SENP3, ST8SIA1, NUMBL, CYGB, PTMS, FBXL16, RNF208, NEXMIF, PLD6, SLC25A14, BMERB1, MAGED1, CILP2, SVOP, CACNG8, PSMD13, SNAP29, ENOX1, SFXN2, CD276, MMD, PPP2R5B, PLPPR2, SVIP, ACYP1, RORA, LZTS3, PACSIN2, IGLON5, SMPD3, BRSK2, TRIM69, GTSE1, SLC35E1, DAB2IP, POU6F1, TUBG2, DNAJC5, KCNE2, KLHL33, FAM24B, TSPAN9, ZNF503, TANGO2, ACSL4, PNPLA7, CD6, MBTPS1, TSC22D3, TM6SF2, AP3B2, FARSA, POLRMT, NUDT21, CEP76, SLC9A5, MAPK8IP2, DDX25, NPAS1, CAMK2G, YPEL2, TK1, TERF2, TTLL1, CELF1, TUBGCP2, TNFSF9, ELFN2, CALCOCO1, LIN7B, TMEM184B, CCND2, NSF, SAMD10, TAMALIN, HTR7, NUDT11, SPRN, ASPHD2, TIMM29, RNF121, ARMH4, TM7SF3, RPAP1, RPUSD4, TMEM121B, SLC39A6, GOT1, STIP1, ARHGAP35, PTPRA, CRHR1, USP51, ZNF267, SYT7, SEC23A, EIF2AK4, ADSL, HS3ST2, KLC2, ZSCAN18, SLC2A6, PPM1F, SGSM1, HAUS2, MED21, ZNF774, RNF157, KCTD13, ST8SIA2, ESCO1, GABPB1, APLP2, KRTAP5-7, ARHGDIA, SEZ6L, ZNF57, ASIC1, TTC9, TMEM132C
Column: elife-70779-fig8-data2.xlsx-Raw_enrichment_results-Unnamed_478
Caption: of the adjusted p-value of each term. See also Figure 8—source data 1 and **Figure 8—source data 2**  Enrichment results of the genes in the consensus module (colored ‘turquoise’)

Genes (303): AFG2B, PTGR3, P2RX6, CDCA5, ACSL4, MAFG, MARK4, PBX4, HCN2, KRTAP5-8, FAM156A, MEX3B, PHYHIPL, CYSRT1, KCNN1, POLR3E, SPRED3, CBLN2, DCAF11, YPEL1, DCUN1D2, KRT17, TNFRSF11A, DPH1, TMED8, TP53I11, SLC4A8, CACNA1H, UBE3B, BCAS3, KBTBD4, DAGLA, AP1S2, PRPSAP1, HSDL1, ATP1A3, MOB2, ALKBH5, CTSF, CPNE6, SLC35F2, CDKN2A, MCAT, WNT3, SPIN3, ZSCAN29, PTHLH, MAPRE2, ATP8A2, USB1, C10orf88, RNF152, PARG, ZNF774, ALOX15, CELF6, CBLN1, SPRN, SNAP29, ESRRB, FGF13, C2CD5, KRT23, TOM1, RAB40C, GLT1D1, ADPRM, LRRC57, CDON, ABCC1, HSPH1, SPRING1, AKAP1, NSMCE3, PARVB, NPAS1, CEP170B, SPPL2C, FRMPD4, MED26, TM6SF1, UBE2Z, RIMS4, FXR2, ASB2, PKP3, B3GLCT, UBE2L5, PTGES3L, GPR162, ARVCF, RAB6A, ZNF77, CBX5, PNMA8C, CALR, GEMIN4, EML1, VPS18, ZMYND19, TMEM191B, CARNMT1, USP31, TBC1D24, EFTUD2, DMXL2, VPS35, TLN2, NR4A1, CABIN1, SIM2, NUDT14, CACNG8, KCNMA1, ME3, SRRM4, ZNF180, DYNLT3, EGLN2, ANKRD29, USP7, ZFP90, SLC17A7, BLOC1S3, GLB1L3, STEEP1, CDC123, MBOAT7, MEAK7, PAK3, ADNP, RNMT, SPNS2, PYGB, GLB1L2, RTN4R, POLR3A, STXBP6, STAC2, ASPHD2, BBC3, ZNF286A, GRK3, MAP3K10, NUDT11, GRB2, CNMD, VSTM2B, KCTD1, SCN3B, ADAMTS8, PDE2A, ST8SIA2, EIF4ENIF1, PIM2, PLBD2, RABL6, ALDH1A2, SMARCD1, GSPT2, BUB1B, BEGAIN, CILP2, NELL2, TRAPPC6B, ENTREP2, TPCN2, CNIH2, CORO6, TCF25, DDRGK1, VWCE, VPS33B, TBCD, LHX6, SLC25A41, FLYWCH1, PKMYT1, MCOLN1, H4C16, AS3MT, VAC14, PRMT8, TEDC2, ARHGEF25, BMAL2, KCNC2, DOC2A, DLEU7, PDE4A, HDAC5, ADAMTSL2, PSD, KIF3B, ZNF726, TRAF3, PGS1, HOMER2, OGFOD1, KCNJ4, RAI1, MAPKAP1, FAM174B, CRTC1, LANCL3, KIF11, PDXP, ZNF512B, OTUB2, IFT38, HS6ST2, GSPT1, ZCCHC12, GLE1, CHUK, ATRX, BLTP3B, AMN1, UBXN6, CDK16, ZNF329, TCERG1L, JMJD6, SLC68A1, RUNDC3A, RIT2, KCNK4, TMEM145, AARS1, ADCY9, RBP4, MAPK8IP3, CYP2E1, TNFRSF13C, SPRYD3, NIPSNAP1, PIWIL4, PPP3CB, TCEA2, VAMP2, SPTBN4, SERP2, NSF, GNRH2, ZNF410, SRPRA, UBE2S, ZP1, SHANK3, HAS1, TTLL12, MGRN1, SLC25A17, NRGN, C15orf61, CALY, MAP3K9, CERK, L3MBTL1, AP3M1, SULT4A1, SLC35D4, ZNF280B, STOML1, DGKE, ACLY, AMDHD1, LRRC36, PIP4P1, PGBDF, UNC45A, ELAVL3, SORD, C19orf73, MN1, C14orf132, FGF22, GNA11, CDIP1, RCCD1, PALM, NAPA, THRSP, TXNRD1, EID3, NPIPA9, CCDC34, CLTC, FERRY3, RAB3D, CDR2, AP2A2, DAAM1, LRRC37A, ADAMTS10, CCR10, TAFA2, INO80C, EBP, VPS26B, HINFP, FLCN, TOP1
Column: elife-70779-fig8-data2.xlsx-Raw_enrichment_results-Unnamed_479
Caption: of the adjusted p-value of each term. See also Figure 8—source data 1 and **Figure 8—source data 2**  Enrichment results of the genes in the consensus module (colored ‘turquoise’)

Genes (307): SLX4, IPO4, IGFBP6, HLCS, SYP, MARK4, TSPYL2, TEF, SLC35G1, POLRMT, USP11, FITM2, P4HA3, ALG8, ATP6V0D1, VSTM2B, SHISAL1, PPP2R1A, SCARF2, KCNA4, YWHAB, SLC6A4, XBP1, DEGS2, AKAP1, GRIK5, ELK3, FBXL15, NOMO3, PRPF19, TPM1, RHBDL1, PHLPP2, UBE2O, NETO1, PPFIA3, CCNE1, RPUSD4, SAMM50, PNPLA3, KLHL42, DNM1L, PPP2R2D, DDX10, IRF2BPL, SUGP2, UBE2I, TMOD2, CDH2, CA4, DRICH1, PABIR2, PLPPR3, PSTK, FOXRED1, RAD23A, SEZ6L, SLC39A6, B4GAT1, FAM171A2, SHISA9, LRRC28, NANP, CYP1A1, SFXN2, LOC102724594, PPM1H, ACR, ZSCAN2, ATP2A2, NF2, PAK3, VPS51, EARS2, EIF5AL1, LTBP4, CORO7, ATP1A3, MYBBP1A, EPN1, DNMT3B, AJM1, MAGED1, SESN3, SAMD15, LBHD2, GSPT2, FZR1, CNNM2, ARHGAP44, MCF2, HROB, VPS33B, PFAS, HEXIM1, SLC38A1, TLK2, OSBPL8, HAUS2, ZNF14, KRAS, ACVR1B, EFNB3, KL, NOVA1, DNAL4, THYN1, FAM163B, FBXL20, PVR, NSF, MFSD11, RPRML, RNASEH2B, KREMEN2, SPTAN1, ORC6, WNT3, GLYR1, TNFRSF11A, AHNAK2, DYRK1A, ZNF385C, SEPTIN5, SGSM2, PANX2, DLK1, RUNDC1, FAM174B, LIN52, TMTC1, KPTN, SYCE1, NOTUM, LENG9, SGSM1, OPCML, STT3A, PHLDB3, MRLN, CHRNA7, TUBB4B, ARL2BP, PGK1, SULT4A1, GGNBP2, PRDM11, BBC3, ZSWIM9, KRT17, KLHL1, CES5A, CDH3, RORA, ZNF219, DDX24, XK, EVPL, CCDC6, CLEC4G, FGF22, CIT, DNAAF9, ARHGEF17, ELAVL2, ZNF441, CACNA1B, TRAPPC2, H2AJ, CWF19L1, TIMM22, SV2B, FAM180B, SPRN, SPTBN4, PHOSPHO1, SETBP1, FEN1, EXOC6, BTBD6, METTL22, KRT86, PDE1B, EID3, LRRC56, SLC25A23, ZNF653, SHANK2, CAMK1D, P3H3, LRRC10B, CHAC1, PPP4R4, WASHC2A, P2RX6, RBM18, BCR, GLTPD2, CHAMP1, HPS4, TMEM38A, ERCC2, TUBGCP4, MIEF2, FBXO33, GLB1L2, RAD51AP1, CPT1C, RASD2, SPRING1, AFG2B, RBFOX3, FAHD1, PNMA8B, IL13RA2, GID4, ARHGAP28, PRR14L, MUC6, NMRK1, PPM1E, RGS6, ATP6V0C, TMEM132A, TBC1D25, GSKIP, CDR2, AMER1, HSPH1, NUP93, POLR3A, KCNG1, SUCLA2, MAPK1, NKRF, ANKRD29, SRSF6, LZTS3, CLDN6, GCAT, CNTNAP1, ESCO1, SIAE, JKAMP, DCAF11, NSMCE3, MAP2K5, PRC1, SYAP1, PITPNB, GRM5, ADAD2, PBX3, NOPCHAP1, TTC39C, PARP11, TBC1D24, CYP2E1, ZNF544, CDK8, UPF3B, DUSP8, AVP, EFL1, HS3ST2, TLCD3B, ARIH1, CENPV, FRY, TIPE1, ARL17A, CDKN2D, CATSPERZ, MED9, UNC45A, ABCG4, HAPSTR1, MC1R, KRTAP5-9, TMEM132D, PIK3R2, GALR1, PIN1, RYR1, MMP15, MAST3, ZNF503, INO80C, CSRNP2, BTBD1, B3GAT1, CAMK2G, TANGO2, SAMD10, PALM, HAP1, PBX4, SEPTIN3, CCDC87, TLE6, ACTR6, CDH7, SLC30A4, VAC14, CASK, USP10, RNFT2
Column: elife-70779-fig8-data2.xlsx-Raw_enrichment_results-Unnamed_480
Caption: of the adjusted p-value of each term. See also Figure 8—source data 1 and **Figure 8—source data 2**  Enrichment results of the genes in the consensus module (colored ‘turquoise’)

Genes (307): POU6F1, BICDL1, RCCD1, B4GALT6, HCN4, ECSIT, ST8SIA2, ASAH2B, IFITM10, RALBP1, KL, DEPDC5, DACH1, WBP11, DRG2, BAIAP3, VAT1, WDR13, MFSD12, PTHLH, PCP4, TUBB8, NUDT15, TCEA2, NAGPA, ZER1, B4GALNT1, RAC3, CBX4, TMUB2, NOPCHAP1, WNT3, TOLLIP, ANAPC7, ESRRA, ZNF213, NAV3, LRRC28, IQSEC3, CORO7, PEG3, NAPA, TMX3, AP2A1, SLC2A11, SYCE1, ASMTL, TSHZ3, CAPN1, ATRN, CFAP20, NUMBL, DNAJC24, SYT13, TMEM255A, CYP26A1, TTPAL, NF1, RBBP7, HS3ST3B1, TEDC1, TMEM62, MAGED4B, NALF2, INTS5, ALOX15, ATP6V0C, ARMC6, NSMF, TLL2, ZNF574, DCAF4, SLC39A6, JAG2, CCDC6, AHSA1, CD6, CALB2, PDPK1, TPM1, MN1, FAM168A, KCNG2, OTUD7A, SKOR1, PGBD4, RAI1, MTMR4, PPP4R4, DUT, TMEM132A, TUBB3, GNPTAB, PPP1R3F, APPBP2, NACC1, TMEM185A, MRPL10, WASF3, DPY19L2, FBXW5, TCF20, C12orf75, PKMYT1, SYNGR3, SPTBN2, NPAS1, RIMBP2, CAMSAP3, MAB21L1, RPRML, DHRS11, FEN1, PIP4P1, ZNF682, ELK1, RTN1, BEGAIN, SYNDIG1L, MEIOC, INA, NRGN, TPX2, FAM156A, SIN3B, PPP1R12C, GNAZ, LYSMD4, TAMALIN, GNB3, GRIN2A, RTN2, USP35, TRIM37, COASY, KCNMA1, LMNTD2, KLHL22, AMIGO2, USP7, MRTFB, UBOX5, WFDC2, KISS1R, THUMPD1, RABGAP1, ABR, MAPK3, HRK, GNAO1, PDE4C, CBX5, C11orf87, ACTR1A, ARK2N, PITPNB, ZNF69, KCNS1, CCDC157, KLHL10, GRK3, TOMM40, HERC1, FOXRED2, RTL6, TM7SF3, TK1, MEIS3, P2RX5, KRTAP5-7, SLC17A7, FZR1, HDIP1, SLC30A4, YARS2, ARVCF, USP25, RIC8A, WDR24, NLRP2, GALR2, PPP1R1A, USP31, WNT8B, LTBP4, KATNB1, NECAB3, RTN4R, SV2B, CYGB, CPLX3, CDK17, UBFD1, VRK1, ARL2BP, NEUROD2, AFF2, B3GAT1, VPS33B, DOK6, FMNL1, CYB561, AS3MT, KRT81, SUPT16H, INCENP, RANGRF, KPNB1, FGF22, TSPAN7, DBH, ANKRD54, CTCF, CPEB1, CDK16, KREMEN1, EIF5, CHD3, SHFL, C1QTNF4, CHST15, INTS6, OSTF1, DPYSL4, SLC29A2, TVP23B, ATP9A, ZNF575, GDAP1L1, TIRAP, AP3M1, ZSCAN22, CHTF8, RTL1, ZNF714, UPF3B, VPS26B, LRFN5, DDRGK1, MINK1, RNF26, CCDC3, RPS6KA6, CCDC144A, IPO4, CABYR, PSMD7, SRPRA, DISP2, FGD1, PNPLA5, FBXO27, BECN1, MOCOS, PATE2, TUSC1, SREBF2, RNFT2, PALM, NPTXR, CARM1, PGM2L1, ACAD8, NPIPA7, BCR, RMC1, TP53BP1, SFTPA2, TGM1, NXPH3, EIF5AL1, C19orf12, SBF1, NUP50, CIPC, KIAA0513, GALNT8, TIGAR, DNAJA3, MEAK7, CYP2E1, WDR44, PRDM15, COCH, HAP1, CYTH2, LEO1, BBS4, GSKIP, POLR1G, CAPRIN2, PDE2A, CNTN5, PIK3R2, MISP, NBEA, ZNF592, RALGPS1, ZNF610, TTC39C, DCX, TM6SF1, RTF1, TINCR, VSTM5, TGFBR3L, ZNF365
Column: elife-70779-fig8-data2.xlsx-Raw_enrichment_results-Unnamed_481
Caption: of the adjusted p-value of each term. See also Figure 8—source data 1 and **Figure 8—source data 2**  Enrichment results of the genes in the consensus module (colored ‘turquoise’)

Genes (301): POLD3, OPRL1, MDGA2, MAN1B1, BTBD6, NUAK1, TFF3, USP11, AMFR, SLC66A2, LTBP2, MAP3K14, OPA3, SLC37A1, CABYR, ST8SIA2, NLGN4X, ZNF503, NR4A1, NPTN, SCML2, CERS3, SIX4, RASSF7, TUBGCP5, FBXW9, SACK1G, PALM, ALG1, ALKBH5, MAPK8IP2, FAM174B, MAP1A, SSBP4, CNNM2, SYCE1, TNFRSF13C, VAPA, DCTN5, TBC1D16, ZNF263, POLR2E, ATXN7L3, PRRG3, EARS2, DNAJA3, ATF7IP2, PARPBP, RFK, CD226, DLG3, KPTN, SGSM1, RAB6A, ZFP64, SYT5, PGRMC1, SLC27A2, RTN2, CSTF2T, ATP2A3, USP2, LMTK3, IQSEC3, SPRYD3, KNSTRN, SIRT3, FBXL16, TIGD3, PORCN, REPS2, KPNB1, THYN1, ACE, HYLS1, CERK, ZMYND11, TIMP2, OPTN, ARHGAP20, ZNF626, SLC12A5, GALC, CA12, YIPF2, NTHL1, PRKCB, FLYWCH1, COL2A1, PDE1B, SCAF1, CSNK2A2, PIGT, RABGGTA, GPR12, HDX, VRK1, LRRC37B, CLDN6, PPM1E, PHLPP2, HCN4, FBXW8, ZNF324, GTSE1, GATC, PARN, RBP4, SP6, MRM1, PNPLA7, TSPYL2, GLG1, METTL2A, TOP6BL, ARL4D, ULK3, RTN4R, CHRNA7, ICAM5, CARMIL2, UTP4, KCNK15, PLD6, CLPTM1, PI4KA, SLC4A8, ATF5, REXO5, ZNF878, SLC25A42, RNF215, PDCD11, XKR7, PLAA, REM2, NETO2, KRTAP5-9, RPS6KA4, SAFB, PGAP3, MMP17, DENND5B, FAM117A, HPS4, POLR2C, HIF1AN, SFXN2, DNAAF9, BRSK2, DLK1, MARCHF9, ZDHHC22, AP1B1, VWCE, MAPK6, FHOD3, TUNAR, EGLN2, ALPK3, PITPNB, JMJD6, CABIN1, ERC1, LYSMD4, C17orf107, OAT, UNC13A, NBEA, NMT1, TBKBP1, SLC12A6, TMEM255A, CASK, XBP1, XRCC1, GARNL3, TMEM272, PKP2, TM9SF3, ACLY, RPRML, PPTC7, CABP7, C12orf75, DEF8, RFPL2, ARHGEF17, CCNDBP1, LBHD1, FNDC3A, DHX40, UNKL, PLPPR3, KIRREL3, CCDC91, NARS2, KLF5, SERINC3, BBC3, BCL11B, ZNF521, PRR36, STK32C, ZSCAN2, RERG, POLR3A, ZNF493, SLC35C1, ZNF304, PANX1, ZNF365, CTSD, PNPLA3, MMP15, C1GALT1C1, STRN3, MISP, TRO, KCTD17, RIOX1, PDPK1, MLX, INTS5, MAP1LC3A, NBR1, GLB1L3, PACSIN2, FERRY3, RNF157, MAPRE2, GSE1, TIMM50, IER2, NDEL1, NETO1, BRD3OS, CHODL, KCNAB3, APAF1, NUDT14, NUMBL, TRMT61A, CTXN1, DUT, RDH13, PIP5K1C, USP5, SFTPA2, CBX6, TMTC1, GLTPD2, DCLK1, SLC2A11, PELI3, RTN4RL2, ADISSP, MOCOS, SLC16A8, HDHD2, PKNOX2, SFTPD, ZNF528, SLC35A2, TOM1L2, HSP90AA1, CSNK1G1, RIC8A, SUPT16H, SV2B, TCP11L1, ANKRD52, ZNF286A, TRPC5, INCENP, CCNE1, GPR173, KCNA1, KICS2, FASTKD5, EGR2, ANKRD27, CDIP1, TRPC6, MED21, STRBP, AP3B2, DUS1L, SYT1, DEDD2, HAPSTR1, ZNF48, NUDT11, CRK, BCR, TBC1D13, FOXRED1, ZSWIM9, IDS, MFSD12, ITPKA
Column: elife-70779-fig8-data2.xlsx-Raw_enrichment_results-Unnamed_482
Caption: of the adjusted p-value of each term. See also Figure 8—source data 1 and **Figure 8—source data 2**  Enrichment results of the genes in the consensus module (colored ‘turquoise’)

Paper: PMC9005191 (part 51 of 167)
